Paper: PMC3944098 (part 1 of 2)
Source: Rummagene, which extracts columns of genes from supplementary tables. Genes are given as human symbols even where the study used another organism, and not in the table's order.

Column: NIHMS539022-supplement-4.xlsx-TableS3-Unnamed_1
Genes (41): ABI1, ABL1, ABL2, ACSL3, ACSL6, AFF1, AFF3, AFF4, AKAP9, AKT1, AKT2, ALDH2, ALK, APC, ARHGAP26, ARHGEF12, ARID1A, ARID2, ARNT, ASPSCR1, ASXL1, ATF1, ATIC, ATM, ATRX, BAP1, BCL10, BCL11A, BCL11B, BCL2, BCL3, BCL6, BCL7A, BCL9, BCOR, BCR, BRAF, BRCA1, BRCA2, BRD3, CAMTA1

Column: NIHMS539022-supplement-4.xlsx-TableS3-Unnamed_2
Genes (43): BCL7A, BCL9, BCOR, BCR, BIRC3, BRAF, BRCA1, BRCA2, BRD3, BRD4, BTG1, CAMTA1, CANT1, CARD11, CARS1, CBFA2T3, CBFB, CBL, CBLB, CBLC, CCDC6, CCNB1IP1, CCND1, CCND2, CCND3, CCNE1, CD274, CD74, CD79A, CD79B, CDC73, CDH1, CDH11, CDK12, CDK6, CDKN2A, CDKN2C, CHCHD7, CHN1, CIC, KNL1, NUTM1, WDCP

Column: NIHMS539022-supplement-4.xlsx-TableS3-Unnamed_3
Genes (42): ACKR3, CDK6, CDKN2C, CDX2, CEBPA, CHCHD7, CHIC2, CHN1, CIC, CIITA, CLP1, CLTC, CLTCL1, CNBP, CNTRL, COL1A1, COX6C, CREB1, CREB3L1, CREB3L2, CREBBP, CRLF2, CRTC1, CRTC3, CTNNB1, CYLD, DAXX, DDIT3, DDX10, DDX5, DDX6, DEK, DICER1, DNM2, DNMT3A, DUX4, EBF1, ECT2L, EGFR, EIF4A2, ELF4, ELL

Column: NIHMS539022-supplement-4.xlsx-TableS3-Unnamed_4
Genes (39): AMER1, CEP43, EIF4A2, ELF4, ELK4, ELL, ELN, EML4, EP300, EPS15, ERBB2, ERC1, ERG, ETV1, ETV4, ETV5, ETV6, EWSR1, EZH2, EZR, FAS, FBXO11, FBXW7, FCGR2B, FCRL4, FEV, FGFR1, FGFR2, FGFR3, FHIT, FIP1L1, FLI1, FLT3, FNBP1, FOXO3, FOXO4, NUTM2A, NUTM2B, TENT5C

Column: NIHMS539022-supplement-4.xlsx-TableS3-Unnamed_5
Genes (44): FGFR3, FHIT, FIP1L1, FLI1, FNBP1, FOXL2, FOXO1, FOXO3, FOXO4, FOXP1, FSTL3, FUBP1, FUS, GAS7, GATA1, GATA2, GATA3, GMPS, GNA11, GNAQ, GNAS, GOLGA5, GOPC, GPHN, H3-3A, H4C9, HERPUD1, HEY1, HIP1, HLF, HMGA1, HMGA2, HNF1A, HNRNPA2B1, HOOK3, HOXA11, HOXA13, HOXA9, HOXC11, HOXC13, HOXD11, HOXD13, HSP90AA1, HSP90AB1

Column: NIHMS539022-supplement-4.xlsx-TableS3-Unnamed_6
Genes (41): HNF1A, HNRNPA2B1, HOOK3, HOXD11, HOXD13, HRAS, HSP90AA1, HSP90AB1, IDH1, IDH2, IGK, IGL, IKZF1, IL2, IL21R, IL6ST, IL7R, IRF4, ITK, JAK1, JAK2, JAK3, JAZF1, JUN, KAT6A, KAT6B, KDM5A, KDM5C, KDM6A, KDR, KDSR, KIAA1549, KIF5B, KIT, KLF6, KLK2, KRAS, KTN1, LASP1, LCK, LCP1

Column: NIHMS539022-supplement-4.xlsx-TableS3-Unnamed_7
Genes (36): AFDN, KMT2A, KMT2C, KTN1, LCK, LCP1, LHFPL6, LIFR, LMO1, LMO2, LPP, LRIG3, LYL1, MAF, MAFB, MALT1, MAML2, MAP2K4, MDM2, MDM4, MECOM, MED12, MEN1, MET, MITF, MLF1, MLH1, MLLT1, MLLT10, MLLT11, MLLT3, MLLT6, MN1, MNX1, MPL, MRTFA

Column: NIHMS539022-supplement-4.xlsx-TableS3-Unnamed_8
Genes (39): MPL, MSH2, MSH6, MSI2, MSN, MTCP1, MUC1, MYB, MYC, MYCL, MYCN, MYD88, MYH11, MYH9, NACA, NCKIPSD, NCOA1, NCOA2, NCOA4, NDRG1, NF1, NF2, NFE2L2, NFIB, NFKB2, NIN, NKX2-1, NONO, NOTCH1, NOTCH2, NPM1, NR4A3, NRAS, NSD1, NTRK1, NTRK3, NUMA1, NUP214, NUP98

Column: NIHMS539022-supplement-4.xlsx-TableS3-Unnamed_9
Genes (41): NTRK3, NUP214, NUP98, OLIG2, OMD, P2RY8, PAFAH1B2, PATZ1, PAX3, PAX5, PAX7, PAX8, PBRM1, PBX1, PCM1, PCSK7, PDCD1LG2, PDE4DIP, PDGFB, PDGFRA, PDGFRB, PER1, PHF6, PHOX2B, PICALM, PIK3CA, PIK3R1, PIM1, PLAG1, PML, POU2AF1, POU5F1, PPARG, PPP2R1A, PRCC, PRDM1, PRDM16, PRKAR1A, PRRX1, PSIP1, PTPN11

Column: NIHMS539022-supplement-4.xlsx-TableS3-Unnamed_10
Genes (43): PRKAR1A, PRRX1, PSIP1, PTCH1, PTEN, PTPN11, RABEP1, RAD51B, RAF1, RALGDS, RANBP17, RAP1GDS1, RARA, RB1, RBM15, REL, RET, RHOH, RMI2, RNF213, ROS1, RPL22, RPN1, RUNX1, RUNX1T1, SDC4, SEPTIN5, SEPTIN6, SEPTIN9, SET, SETD2, SF3B1, SFPQ, SH3GL1, SLC34A2, SLC45A3, SMAD4, SMARCA4, SMARCB1, SMO, SNX29, SOX2, SRGAP3

Column: NIHMS539022-supplement-4.xlsx-TableS3-Unnamed_11
Genes (41): SMARCB1, SMO, SNX29, SOCS1, SOX2, SPECC1, SRGAP3, SRSF2, SRSF3, SS18, SS18L1, SSX1, SSX2, SSX4, STIL, STK11, SUFU, SUZ12, SYK, TAF15, TAL1, TAL2, TCEA1, TCF12, TCF3, TCF7L2, TCL1A, TET1, TET2, TFE3, TFEB, TFG, TFPT, TFRC, THRAP3, TLX1, TLX3, TMPRSS2, TNFAIP3, TP53, TPM3

Column: NIHMS539022-supplement-4.xlsx-TableS3-Unnamed_12; NIHMS539022-supplement-2.pdf-7-Unnamed_7
Caption: This increases the total number of RA risk loci to 101 (Table 1 and **Supplementary Table 1**)
Genes (37): NSD2, NSD3, TLX1, TLX3, TMPRSS2, TNFAIP3, TNFRSF14, TNFRSF17, TOP1, TP53, TPM3, TPM4, TPR, TRA, TRB, TRD, TRIM24, TRIM27, TRIM33, TRIP11, TSHR, TTL, U2AF1, USP6, VHL, VTI1A, WIF1, WT1, WWTR1, XPO1, YWHAE, ZBTB16, ZMYM2, ZNF331, ZNF384, ZNF521, ZRSR2

Column: NIHMS539022-supplement-7.xlsx-TableS6-Unnamed_1
Genes (78): ABL2, ADORA3, AKR1A1, ALPL, AMY2A, ATP1A1, BGLAP, CA14, CACNA1S, CD1A, CD2, CD247, CD52, CHRNB2, CNR2, CPT2, CRP, CSF1, CSF3R, CTSK, CTSS, DIO1, EPHA2, F5, FAAH, FCER1A, FCER1G, FCGR1A, FCGR2A, FCGR2B, FCGR2C, FCGR3A, FCGR3B, FDPS, GABRD, GBA1, HCRTR1, HDAC1, HSD3B1, HSD3B2, HTR1D, HTR6, IL6R, JUN, KCND3, KCNJ10, KCNQ4, LCK, MCL1, MMP23B, MPL, MR1, MTOR, NECTIN4, NPR1, NR1I3, NTRK1, OPRD1, PCSK9, PDE4B, PLA2G2A, PLA2G4A, PSMB2, PTAFR, PTGER3, PTGFR, PTGS2, RXRG, S1PR1, SCNN1D, SELE, SELP, SERPINC1, SLC6A9, SOAT1, SV2A, SYT2, TNFRSF4

Column: NIHMS539022-supplement-7.xlsx-TableS6-Unnamed_2
Genes (80): ABCB11, ADAM17, ADORA1, ADRA2B, ALPG, AOX1, APOB, ATIC, AVPR1B, CACNB4, CALCRL, CALM2, CD28, CHRM3, CPS1, CTLA4, CXCR1, CXCR2, CXCR4, DPP4, EPAS1, ERBB4, ESRRG, FN1, FSHR, GGCX, GGPS1, GPBAR1, HDAC4, HNMT, HRH1, HSD11B1, HTR2B, IKBKE, IL1B, IL1R1, IL1R2, IL5RA, ITGA4, ITGAV, ITPR1, KCNK2, KCNK3, LHCGR, MAP2, MTR, NTSR2, ODC1, OXTR, PARP1, PDE1A, PDK1, PLCL1, POLE4, PPARG, PRKCE, PROC, PSMD1, PTH2R, RAMP1, REN, RRM2, RYR2, SCN1A, SCN2A, SCN3A, SCN9A, SCTR, SLC6A1, SLC8A1, SMPD4, SRD5A2, STAT1, TACR1, TFPI, TGFB2, TPO, TRPM8, TUBA4A, XDH

Column: NIHMS539022-supplement-7.xlsx-TableS6-Unnamed_3
Genes (80): ADH1A, ADH1B, ADH1C, ADRA2C, AGTR1, ALB, ATP2C1, ATP6V1A, BCHE, CACNA1D, CACNA2D2, CASR, CCKAR, CCR1, CCR2, CCR3, CCR4, CCR5, CD80, CD86, CENPE, CHRNA9, CLCN2, CXCL2, DCK, DRD3, DRD5, EDNRA, EGF, EIF4E, FGA, FGF2, FGFR3, GABRA2, GABRA4, GABRB1, GABRG1, GABRR3, GHSR, GNRHR, GRM2, GSK3B, HPSE, HTR1F, IL12A, IL15, IMPDH2, KDR, KIT, METAP1, MME, MTTP, NFKB1, NPY2R, NR1I2, NR3C2, P2RY12, PDE5A, PDGFRA, PRKCD, PROS1, PSMD2, PTH1R, RAF1, RARB, SCN10A, SCN11A, SCN5A, SI, SLC7A11, SST, TACR3, THRB, TKT, TLR2, TLR9, TNNC1, TOP2B, UBA3, VIPR1

Column: NIHMS539022-supplement-7.xlsx-TableS6-Unnamed_4
Genes (80): ADRA1B, ADRB2, ALDH5A1, C4A, C4B, CAMLG, CARTPT, CCN2, CDK7, CHD1, CKMT2, CNR1, CSF1R, DHFR, DRD1, F11, F2R, FGF1, FGFR4, FLT4, FYN, GABBR1, GABRA1, GABRA6, GABRB2, GABRG2, GABRP, GABRR1, GABRR2, GHR, GLP1R, GLRA1, GLRA3, GLRB, GRIA1, HDAC2, HDAC3, HMGCR, HRH2, HTR1A, HTR1B, HTR4, IL13, IL17A, IL6ST, IL7R, IL9, ITPR3, KLKB1, LTA, MAPK14, MMUT, MTNR1A, MYB, NPY1R, NPY5R, NQO2, NR3C1, PDE4D, PDE8B, PDGFRB, PLA2G7, PPARD, PRKAA1, PRLR, PTGER4, RXRB, SIRT5, SLC12A2, SLC25A4, SLC44A4, SLC6A3, SRD5A1, TAAR1, TLR3, TNF, TPMT, TUBB, TUBE1, VEGFA

Column: NIHMS539022-supplement-7.xlsx-TableS6-Unnamed_5
Genes (80): ABCB4, ACHE, ADCY1, ADRA1A, ADRB3, AKR1B1, AKR1D1, ANGPT1, ANGPT2, ATP6V1B2, BLVRA, BRAF, CA1, CA2, CA3, CACNA2D1, CALCR, CDK6, CHRM2, CHRNA2, CLU, CRHR2, CYP11B1, CYP3A4, CYP51A1, DDC, EGFR, EPHB4, ESR1, FDFT1, FGFR1, FNTA, GCK, GHRHR, GRM1, GRM3, GSR, HDAC9, HGF, HSPB1, IDO1, IFNGR1, IKBKB, IL6, IMPDH1, KCNH2, KCNK9, KCNQ3, LPL, MET, MGAM, MMP16, MYC, NOS3, NPC1L1, OPRK1, OPRM1, PDE10A, PDE1C, PDE7A, PDE7B, PIK3CG, PLAT, PLG, POLB, PPIA, PSMB1, RAMP3, RRM2B, SERPINE1, SLC18A1, SMO, SQLE, TBXAS1, TNFRSF10A, TNFRSF10B, TPK1, TRPA1, VDAC3, VKORC1L1

Column: NIHMS539022-supplement-7.xlsx-TableS6-Unnamed_6
Genes (79): ABCA1, ABCC2, ABCC8, ABL1, ADK, ADRA2A, ADRB1, AKR1C2, ALAD, ALOX5, ANXA1, C5, CACNA1B, CACNB2, CALCA, CALY, CCKBR, CDK1, CDK9, CHRNA10, CHUK, CNTFR, CYP17A1, CYP26A1, DBH, DDIT4, DGAT1, DRD4, EGFL7, EIF4EBP2, FBP1, FGFR2, GABBR2, GRIN1, GRIN3A, HBB, HTR7, IDE, IL11RA, IL2RA, ITGB1, JAK2, KCNJ11, KCNMA1, KCNQ1, KIF11, LIPF, MAPK8, MMP21, MMP26, NFKB2, NPR2, NRP1, PLAU, PNLIP, POLE3, PPP3R2, PRKCQ, PTGS1, RET, RFK, RRM1, RXRA, SCD, SIGMAR1, SIRT1, SLC18A2, SLC52A2, SYK, TACR2, TEK, TH, TLR4, TOP1MT, TUBB4B, TXN, UGCG, VDAC2, WEE1

Column: NIHMS539022-supplement-7.xlsx-TableS6-Unnamed_7
Genes (80): ACAT1, APOC3, ASIC1, BACE1, C1S, CACNA1C, CACNB3, CAT, CCND1, CD3D, CD3E, CD3G, CD4, CHEK1, CHRM1, CHRM4, CPT1A, DCPS, DGAT2, DRD2, F2, FADS1, FADS2, FOLH1, FOLR2, FOLR3, FTH1, FXYD2, GRIN2B, GRM5, GUCY1A2, GUCY2C, HSPA8, HTR3A, HTR3B, IL18, ITPR2, KCNA1, KCNA5, KCNJ1, KCNJ5, KCNJ8, M6PR, MMP1, MMP10, MMP12, MMP13, MMP20, MMP27, MMP3, MMP7, MMP8, MS4A1, MS4A2, MTNR1B, NNMT, P2RY2, PDE3A, PGA3, PGR, PRDX5, PTGDR2, PTPN6, PYGM, SCN2B, SCN3B, SCN4B, SCNN1A, SDHD, SLC22A11, SLC22A12, SLC22A6, SLC22A8, SLCO2B1, TPH1, TUBA1A, TYR, VAMP1, VDR, VWF

Column: NIHMS539022-supplement-7.xlsx-TableS6-Unnamed_8
Genes (80): ACACB, ACVRL1, AKT1, ALDH2, ALOX5AP, APEX1, AVPR1A, BCL2L2, BDKRB2, CALM1, CDK2, CDK4, CHRFAM7A, CHRM5, CHRNA7, CKB, CKMT1A, CPB2, CTSG, CYSLTR2, EDNRB, ERBB3, ESR2, F10, F7, FLT1, FLT3, GABRA5, GABRB3, GABRG3, HCAR2, HCAR3, HDC, HIF1A, HPD, HSP90AA1, HTR2A, IFNG, IGF1, IL23A, ITGA5, ITGB7, LTA4H, LTB4R, MAP1A, MARK3, MDM2, METAP2, MLNR, MMP14, MMP17, MMP19, NOS1, NR1H4, OCA2, ORAI1, P2RX7, PAH, PDE1B, PGF, PLA2G1B, PNP, POLE, POLE2, PRKAB1, PSMB5, PTGDR, PTGER2, RARG, RYR3, SERPINA1, SERPINA6, SLC12A1, SSTR1, TEP1, TNFSF11, TNFSF13B, TPP2, TSHR, TXNRD1

Column: NIHMS539022-supplement-7.xlsx-TableS6-Unnamed_9
Genes (80): ABAT, ABCC1, ACE, ADORA2B, AGRP, AOC3, APH1B, APOH, AURKB, CA4, CA7, CACNA1G, CACNA1H, CACNB1, CCL2, CD19, CES1, CETP, CHRNA3, CHRNB4, CRHR1, CYP11A1, CYP19A1, DHODH, DPEP1, ERBB2, GRIN2A, HBA1, HBA2, HSD17B1, IGF1R, IL4R, ITGA2B, ITGAL, ITGB3, KCNJ12, MAPK3, MMP15, MMP2, MMP25, MMP28, MPI, MPO, NAGLU, NGFR, NOS2, NOXO1, NPEPPS, NQO1, PDE8A, PDF, PLK1, PPIB, PRKCB, QPRT, RAMP2, RARA, RPS6KB1, SCN4A, SCNN1B, SCNN1G, SERPINF1, SHMT1, SLC12A3, SLC12A4, SLC5A2, SLC6A2, SLC6A4, SSTR5, STAT3, THRA, TOP2A, TP53, TRPV1, TRPV3, TUBB3, TUBD1, TUBG1, VAMP2, VKORC1

Column: NIHMS539022-supplement-7.xlsx-TableS6-Unnamed_10
Genes (79): ADA, ADRA1D, ATP4A, AURKA, AURKC, BCL2, BCL2L1, BIRC5, BLVRB, C3, CACNA1A, CACNG1, CALM3, CD22, CD33, CD40, CD70, CDH2, CEACAM3, CFD, CKM, DNMT1, EGLN2, ELANE, EPOR, FASN, FECH, FFAR1, FKBP1A, FTL, GAA, GAMT, GCGR, GRIN2C, GRIN2D, GRIN3B, HPN, ICAM1, INSR, JAK3, KCNN4, KISS1R, KLK2, MADCAM1, MC2R, MC3R, MC4R, MMP24, MMP9, PDE4A, PDE4C, PLAUR, PLIN3, PRKCA, PRKCG, PTGER1, PTGIR, PTGIS, PTPN1, PTPRS, ROCK1, RYR1, SCN1B, SERPINB2, SLC12A5, SLC23A2, SMOX, SNAP25, SPHK1, SRC, SSTR2, SSTR4, TBXA2R, TGM2, TNNC2, TOP1, TTR, TYMS, YES1

Column: NIHMS539022-supplement-7.xlsx-TableS6-Unnamed_11
Genes (70): ACE2, ADORA2A, AGTR2, APP, AR, AVPR2, CACNA1F, CACNA1I, CBS, CHEK2, CHRNA4, COMT, CPT1B, CSF2RA, CSF2RB, CXCR3, CYP2D6, CYSLTR1, F8, F9, GABRA3, GABRE, GABRQ, GART, GLA, GLRA2, GPR119, GRIK1, GRPR, HDAC6, HMOX1, HPRT1, HRH3, HTR2C, IFNAR1, IFNAR2, IFNGR2, IL2RB, IL2RG, IL3RA, KCNE1, KCNQ2, MAOA, MAOB, MAPK1, MAPK12, MCHR1, MIF, MMP11, NTSR1, PDXK, PDXP, PLA2G6, POLA1, PORCN, PPARA, SERPIND1, SLC25A5, SLC25A6, SLC5A1, SLC6A8, SMS, SOD1, SSTR3, STS, TLR7, TLR8, TSPO, TUBB1, XIAP

Column: NIHMS539022-supplement-6.xlsx-TableS5-Unnamed_2
Genes (325): AARS2, ABHD6, ACACB, ACAD10, ACAT1, ACOXL, ACSL6, ADAD1, ADAMTS4, AFF3, AGAP2, AHNAK2, AIRE, ALDH2, ALKBH2, ANAPC7, ANKRD13A, ANKRD55, ANXA3, AP1M2, APOA2, ARAP1, ARHGAP30, ARHGAP4, ARHGEF25, ARID5B, ARPC3, ATF6, ATG5, ATM, ATP2A2, ATXN2, AVIL, B3GNT2, B4GALNT1, B4GALT3, BLK, BLTP1, BRAP, C11orf65, C12orf76, C1QBP, C1orf122, C5, CASP10, CASP8, CATSPERT, CCDC116, CCDC63, CCL19, CCL21, CCR6, CD2, CD226, CD244, CD28, CD40, CD5, CD83, CDC42SE2, CDK12, CDK2, CDK4, CDK6, CEP43, CFAP126, CFLAR, CLNK, COG6, CORO1C, CSF2, CSF3, CTLA4, CUL5, CUX2, CXCR5, CYP27B1, DAO, DDX6, DEDD, DEMA1, DHX33, DNAJC28, DNASE1L3, DNMT3L, DOK6, DRC5, DUSP12, EEF1AKMT3, EOMES, EPHA10, ERBB3, ERP29, ETS1, ETV7, F11R, FADS1, FADS2, FAM133B, FAM167A, FAM216A, FAM222A, FAM76B, FBXL20, FCER1G, FCGR2A, FCGR2B, FCGR2C, FCGR3A, FCGR3B, FCRL1, FCRL2, FCRL3, FCRL4, FCRLA, FCRLB, FDX2, FEN1, FLACC1, FLNB, FNIP1, FOXN4, GART, GATA3, GINM1, GIT2, GLTP, GPN3, GPR174, GRHL2, GSDMA, GSDMB, HCFC1, HECTD4, HSP90AB1, HSPA6, HVCN1, ICAM1, ICAM3, ICAM4, ICAM5, ICOSLG, IFNGR2, IFT81, IFTAP, IKZF3, IKZF4, IL2, IL20RB, IL21, IL2RA, IL2RB, IL3, IL6R, ILF3, INPP5B, IRAK1, IRF4, IRF5, IRF8, ITLN1, ITLN2, JAZF1, KCTD10, KCTD6, KLHDC9, LBH, LONRF2, LRRC18, LRRC3C, LY9, MACIR, MANEAL, MAPKAPK5, MARCHF9, MECP2, MED1, MED24, METTL1, MMAB, MMEL1, MPZ, MTF1, MVK, MYL2, MYO1H, MYRF, NAA10, NAA25, NCK1, NCOA5, NDUFS2, NECTIN4, NEUROD2, NFKBIE, NIT1, NPAT, NR1I3, NUP88, ORMDL3, OS9, P2RY10, P4HA2, PADI4, PCCB, PCP4L1, PDHB, PDLIM4, PEX13, PFDN2, PHETA1, PHF19, PLCL2, PLD4, POGLUT3, PPIL4, PPOX, PPP1CC, PPP1R1B, PPTC7, PRKCH, PRR5L, PRXL2B, PSMD3, PTPN11, PTPN2, PTPN22, PTPRC, PUS10, PXK, PXT1, RAB5B, RABEP1, RAD51B, RAD9B, RAG1, RAG2, RAPGEF6, RASGRP1, RAVER1, RCAN1, REL, RENBP, RPAIN, RPL3, RPL6, RPP14, RPS26, RSBN1, RTKN2, SANBR, SCIMP, SDF2L1, SDHC, SFTPD, SH2B3, SHE, SLAMF7, SLC12A5, SLC22A4, SLC22A5, SLC35B2, SLC35G2, SLC44A2, SMIM20, SNN, SPATA31F1, SPRED2, SSH1, STAG1, STARD3, STAT4, STRADB, SUOX, SVOP, SYNGR1, TAGAP, TCHP, TCTN1, TDRD10, TEC, TMEM116, TMEM151B, TMEM187, TMEM258, TMEM50B, TNFAIP3, TNFRSF14, TNFRSF9, TNPO3, TOMM40L, TPD52, TRAF1, TRAF6, TRAFD1, TRAK2, TRPV4, TSFM, TSPAN31, TSTD1, TTC34, TXNDC11, TYK2, UBASH3A, UBE2L3, UBE3B, UFC1, UNG, USF1, USP21, USP30, USP34, USP6, VPS29, VPS37C, WDFY4, XPO1, YDJC, YRDC, ZC3H7A, ZGLP1, ZNF232, ZNF438, ZNF594, ZPBP2

Column: nihms539022.pdf-0-Unnamed_2
Genes (21): ACOXL, ATM, CDK6, CEP57, CLNK, EOMES, ETS1, ETV7, GRHL2, IL20RB, IRF4, JAZF1, LBH, PLCL2, PPIL4, SFTPD, TEC, TNFRSF9, TPD52, WDFY4, ZNF438

Column: nihms539022.pdf-1-Unnamed_2
Genes (13): C1QBP, CD226, CDK2, COG6, IFNGR2, ILF3, MED1, P2RY10, PRKCH, RAD51B, SYNGR1, TXNDC11, UBASH3A

Column: NIHMS539022-supplement-3.xlsx-TableS2-Unnamed_1
Genes (28): ACTB, ADA, ADAM17, AICDA, AIRE, AK2, AP3B1, APOL1, ATM, BLM, BLNK, BLOC1S6, BTK, C1QA, C1QB, C1QC, C1R, C1S, C2, C3, C4A, C4B, C5, C6, C7, C8A, C8B, C9

Column: NIHMS539022-supplement-3.xlsx-TableS2-Unnamed_2
Genes (28): CARD9, CASP10, CASP8, CD19, CD247, CD27, CD3D, CD3E, CD3G, CD40, CD40LG, CD46, CD59, CD79A, CD79B, CD81, CD8A, CEBPE, CFD, CFH, CFI, CFP, CIITA, COLEC11, CORO1A, CR2, CSF2RA, CTSC

Column: NIHMS539022-supplement-3.xlsx-TableS2-Unnamed_3
Genes (25): CXCR4, CYBA, CYBB, DCLRE1C, DKC1, DNMT3B, DOCK8, ECI2, ELANE, FADD, FAS, FASLG, FCN3, FERMT3, FOXN1, FOXP3, FPR1, G6PC3, GATA2, GFI1, HAX1, ICOS, IFNGR1, IFNGR2, IGLL1

Column: NIHMS539022-supplement-3.xlsx-TableS2-Unnamed_4
Genes (28): IKBKG, IKZF1, IL10, IL10RA, IL10RB, IL12B, IL12RB1, IL17F, IL17RA, IL1RN, IL2RA, IL2RG, IL36RN, IL7R, IRAK4, IRF8, ISG15, ITCH, ITGB2, ITK, JAK3, LAMTOR2, LCK, LIG4, LPIN2, LRBA, LYST, MAGT1

Column: NIHMS539022-supplement-3.xlsx-TableS2-Unnamed_5
Genes (28): MASP1, MASP2, MCM4, MEFV, MRE11, MS4A1, MVK, MYD88, NBN, NCF1, NCF2, NCF4, NFKBIA, NHEJ1, NKX2-5, NLRP3, NOD2, NOP10, NRAS, ORAI1, PIGA, PIK3R1, PLCG2, PMS2, PNP, PRF1, PRKDC, PSTPIP1

Column: NIHMS539022-supplement-3.xlsx-TableS2-Unnamed_6
Genes (26): PTPRC, RAB27A, RAC2, RFX5, RFXANK, RFXAP, RHOH, RNF168, SBDS, SERPING1, SH2D1A, SLC35C1, SLC37A4, SMARCAL1, SP110, SPINK5, STAT1, STAT3, STAT5B, STIM1, STK4, STX11, STXBP2, TAP1, TAP2, TAPBP

Column: NIHMS539022-supplement-3.xlsx-TableS2-Unnamed_7
Genes (24): TBK1, TBX1, TERT, TICAM1, TINF2, TLR3, TMC6, TMC8, TNFRSF13B, TNFRSF13C, TNFRSF1A, TRA, TRAF3, TYK2, UNC119, UNC13D, UNG, USB1, VPS13B, WAS, WIPF1, XIAP, ZAP70, ZBTB24

Column: NIHMS539022-supplement-2.pdf-1-B3GNT2
Caption: This increases the total number of RA risk loci to 101 (Table 1 and **Supplementary Table 1**)
Genes (13): ACOXL, AFF3, ANXA3, CD28, CLNK, CTLA4, EOMES, IL20RB, PLCL2, SMIM20, SPRED2, STAT4, TEC

Column: NIHMS539022-supplement-2.pdf-2-ANKRD55
Caption: This increases the total number of RA risk loci to 101 (Table 1 and **Supplementary Table 1**)
Genes (14): ATG5, CCR6, CD83, CDK6, ETV7, HLA-DRB1, IRF4, IRF5, JAZF1, MACIR, NFKBIE, PPIL4, TAGAP, TNFAIP3

Column: NIHMS539022-supplement-2.pdf-3-BLK
Caption: This increases the total number of RA risk loci to 101 (Table 1 and **Supplementary Table 1**)
Genes (11): ARID5B, CD5, GATA3, GRHL2, IL2RA, PRKCQ, RTKN2, SFTPD, TPD52, WDFY4, ZNF438
